Source: Rummagene, which extracts columns of genes from supplementary tables. Genes are given as human symbols even where the study used another organism, and not in the table's order.

Genes (5): CRMP1, GLA, GLS, LRP11, UTP25
Column: srep09088-s1.pdf-6-Protein
Caption: Supplementary InformationSuplementary Information

Paper: PMC4357898
